Paper: PMC7882740
Gene lists read by software from the paper's tables and supplementary files (Rummagene). Names were converted to human gene symbols, whatever the organism studied; row order is not kept.

Column: Table_8.XLSX-Table_S4_cox1_table-Gene_name; Table_9.XLSX-Table_S5_LASSO_RESULTS_COEFFICI-Gene_name
Caption: univariate Cox analysis for each gene. There were 140 SARC survival related DEGs identified (**Supplementary Table 8**)  The significant survival related DEGs by univariate Cox analysis  Click here for additional data file
Genes (75): CD3E, VNN2, CSF1R, CADM3, NKG7, WDFY4, FCRL5, CLEC12A, LCK, CYBB, CD38, JCHAIN, CCN5, CCL5, LY9, C16orf54, LYZ, IL18, CD3D, IL12RB1, CCL19, DOK2, CXCL10, CD40LG, GZMH, IL10RA, UBD, BIN2, MZB1, FCER2, PTAFR, SH2D1A, CXCR3, CD8B, SLAMF1, CLEC10A, CD3G, SELL, S1PR4, IRF8, P2RY13, CSF2RB, TRAT1, CTSS, TNFSF14, VAV1, XCR1, TFEC, SASH3, LTB, PYHIN1, CHL1, MYH11, ARHGAP30, ITK, GPR65, LILRA4, AOAH, NNAT, IKZF3, PLA2G2D, LILRB2, NRXN1, SLA2, MEDAG, TNFRSF13B, WIF1, UBASH3A, IL2RG, THEMIS, RHOH, C1QC, CST7, MYOC, CD2

Column: Table_3.XLSX-Table_S3_stromal_scores_based_l-Gena_name
Caption: 541 upregulated genes and 183 downregulated genes in stromal score groups (Figure 6A and **Supplementary Table 3**)  The DEGs between high and low stromal score groups  Click here for additional data file
Genes (534): SH3GL2, B4GALNT4, CD38, CSF3R, TSHZ2, SRCIN1, FAM20A, DOK2, VSIG4, GZMH, CTSV, ASTN1, AKR1C2, MRC1, TDO2, PLAC9, GZMK, CEACAM21, ADAMTS5, ITK, KCNH2, RBM47, SERPINB2, FBXL22, PLXNB3, IL33R, MME, CXCR3, CPB1, MSX2, MS4A4A, CD300A, ZIC2, LILRB1, LY86, BATF, TFPI, SASH3, PTAFR, CREB3L1, WIF1, PRIMA1, FDCSP, VIPR2, SH2D1A, PTPRC, CD209, EEF1A2, CCL26, RNASE2, SAMSN1, TNFAIP6, CCR5, PLIN4, LY9, C4BPB, CLEC10A, CCL13, FCN1, TNNT3, RARRES1, PPP1R1A, GNA15, CSF2RB, CLEC3B, CD4, CD33, MS4A7, S100A9, SOAT2, SELL, ADCY5, DKK1, IL1R1, FCRL5, UNC5D, PDPN, FMO1, CAP2, HAS1, CD28, FPR3, KBTBD12, TIPE2, OMD, FYB1, BRINP2, CD163L1, CD40LG, MZB1, SMTNL2, SBSPON, C5AR2, STEAP4, TUNAR, ITGB1BP2, C2, EBF2, CHRNA1, LAPTM5, CCKBR, OSTN, EVI2A, RPS4Y1, NNAT, PTX3, PLA2G2D, TASL, CAPN6, METRNL, PCYT1B, JCHAIN, ROPN1B, IL18, SERPINA1, IL2RA, PI16, MEDAG, LTB, DOCK3, NWD1, CETP, CXCL13, ALPK2, LAIR1, CILP, CLEC4E, PON3, ARHGAP30, EPYC, ADH1C, S100A4, PTGES, CD3G, FAM241B, CR1, CCR1, KYNU, KDM5D, SNX20, WNT10B, HCK, VGLL2, RBM24, VIT, SIGLEC9, GPR34, TIGIT, SPEG, TLR7, PODN, KLHDC7B, IKZF3, IL10, LILRA5, CNN1, ECM1, TMEM179, CCL23, PRG4, RNASE1, PCDH10, TGM5, SYT10, LCK, CD52, FCAR, NRXN1, METTL24, CMKLR2, STAB1, NCF4, HMCN1, ANPEP, TNFSF9, FCER2, LUM, MFAP5, RBFOX3, TNFRSF13B, ITGAM, SLPI, MMP27, IGF1, TNFRSF1B, CD3D, COMP, IL17B, ADAMTS14, PPFIA4, AOAH, SV2A, FPR2, GRIN2A, CLEC12A, DIRAS1, LILRB5, CFHR3, DPYSL5, CD70, PARD6B, SLAMF7, REEP2, TMEM150B, PRPH, LILRB2, IRF8, CD248, CD200R1, GGT5, MTUS2, PTGES3L-AARSD1, ELAVL3, PCSK1N, SLC27A6, MAOB, ANKRD18A, TNXB, TRAT1, LILRB4, ASGR2, KCNG3, HK3, PLXDC1, MILR1, LST1, UBD, TBXAS1, SLC37A2, F13A1, CD3E, ARL11, MS4A6A, UBASH3A, CXADR, PLA2G2A, STK33, NPAS4, MPEG1, POSTN, TIMD4, PDGFRA, CFH, EGFL6, SLAMF1, CSDC2, CXCL11, CDH3, HAVCR2, CSF1R, FAM180B, SORCS3, CCN5, FCGR2B, WFDC2, MXRA5, CTLA4, SFRP4, DAB2, TYROBP, GRIK5, PLAU, ABCA9, CADM3, FABP4, TREM1, C3, EMILIN3, SORBS1, C6orf132, FOLR2, C16orf54, ASB5, CYTH4, MYOC, PTPN22, S1PR4, DRD2, PI3, P2RY10, BIN2, SLC1A7, ADAMTS2, CLEC4G, ARL4C, SLAMF8, CD96, SIRPG, CHRDL2, TNFRSF9, CD180, HOXC12, GPR84, HTRA3, ADH1B, MNDA, TNFRSF8, CELF3, SERPINF1, EPPK1, BDKRB1, IGFBPL1, WAS, AIM2, BEX1, CALCR, LMO1, GZMA, PGM5, MYH11, KIF1A, CA3, EIF1AY, CD53, SUPT20HL2, SPON1, IL7R, CHRM2, IL6, NPTX1, SIGLEC7, CD300C, TMEM71, SRPX2, OR2I1, PDGFRL, MYEF2, CCL18, PTPRZ1, PAPSS2, RIC3, WDFY4, CCL19, TFEC, LUZP2, FCRL3, SIX2, TCEAL2, ITGB2, IRX1, C1QB, CD8B, C1orf226, COL5A3, C1QA, SCIMP, CMKLR1, SLCO2B1, PIANP, SIGLEC14, SPI1, LRRC25, SUCNR1, MMP13, DDX3Y, CIMAP3, GAL3ST3, LRRC15, PLTP, C3AR1, LAMA2, SLAMF6, PRKAA2, ASB2, LSP1, CRTAM, PTGES3L, CHD5, EFEMP1, TNIP3, PIK3AP1, ACKR1, GGTA1, ALOX5AP, ANKRD22, RIMS2, PLPPR4, APOL4, LEFTY2, FCGR1A, APBB1IP, CD163, CYP19A1, XPNPEP2, SELPLG, CXCL1, CCL5, C1QL4, JPH2, CCL21, HAND2, MAPK4, ADAMDEC1, ZBTB8B, WNT2, DPT, MMP19, FCRL6, LYVE1, CDH1, PNCK, HCST, CTSS, HSPB3, EN1, XCL2, SLC8A2, HCLS1, LRRN4CL, IL12RB1, DEFB1, RHOH, IL10RA, RPE65, GSDMA, XCR1, DPP6, COL4A6, EVI2B, FBLN2, FCER1G, CCL4, VAV1, XK, PRF1, CRYBB1, COL4A5, CCL11, C1QC, OGDHL, TNFSF8, ABCA10, THBS2, OSM, PCP4, SFRP2, RGS18, EBI3, IL27, TNFSF14, XKR5, STXBP5L, FGF16, ZFY, DCN, LMO3, NCF1, LONRF2, SIGLEC1, LYLDT1, TTPA, TNFSF13B, SLA2, ITGBL1, SSTR1, FPR1, MORN5, NKG7, ROS1, CLNK, PYHIN1, ABCA6, ICOS, CFD, C1S, SGCG, PHYHIPL, FERMT3, RNASE6, ITGA8, CD68, KCNJ4, IL2RG, CYBB, CD2, MYLK, HS6ST3, IGLL5, VNN2, CXCL9, LYZ, MARCO, SLA, CPZ, PRL, YBX2, TMEM119, FBN3, SHROOM3, SCARA5, VNN1, CST7, RIPPLY3, CA9, CD84, VEGFD, SIRPB2, CD86, FNDC1, MMP2, THEMIS, PRKG2, AIF1, FCGR3A, PTCHD1, DCX, CD14, MYOCD, OPN4, CXCL10, P2RY13, ESYT3, PROM1, GABBR2, CASP5, SERTM2, IL21R, RALYL, CCL8, GBP5, CHL1, LILRA4, TLR8, DPP4, ABCA8, SLC7A3, ADAP2, MOG, CSTA, MMP9, LIPC, SIGLEC11, GPR65, HLA-DMB

Column: Table_2.XLSX-Table_S2_immune_scores_based_li-Gene_name
Caption: upregulated genes and 173 downregulated genes in the immune score groups (Figure 6A and **Supplementary Table 2**)  The DEGs between high and low immune score groups  Click here for additional data file
Genes (702): FBLN2, SYT13, CXCL10, IL2RG, TMC8, IKZF3, RNASE1, DOK2, VENTX, IGLL5, LRRC25, FRMPD3, RIMS2, SNX20, LST1, HHIP, APOL3, ANKRD22, DOCK8, LIPM, CCL3, HTRA4, MRC1, TMEM156, PTPN22, CEACAM4, CADM3, CCL4L2, PYHIN1, DUSP9, DKK1, MPEG1, STAB1, FGD2, IL21R, S100A9, DTHD1, CD37, CD180, VIPR2, TSKS, PCDH10, SIGLEC10, MSI1, OGDHL, STAP1, LIPI, GZMK, CLEC9A, PLEK, PI16, CHL1, COL4A6, BIN2, VSIG4, NLRP3, ADGRE1, XPNPEP2, TSPAN33, SLC37A2, IL27, ZAP70, ICAM3, TIPE2, ICOS, DNAJC5B, XKR5, ADH1B, DRD2, BARX1, HLA-DQB1, ASB5, LGALS2, FFAR4, CD300LF, CD200R1, PTPN6, PCYT1B, TBX21, CR2, LILRA4, IL10, AQP4, UNC5D, RIPK3, IRF8, ITK, CR1, NXPH2, FPR1, CCL23, PHF21B, LILRA6, CCKBR, ANKRD55, SRGN, PDCD1, SCX, GZMH, LCP2, IL15RA, CIITA, CA9, SBSN, RPS4Y1, PTCRA, NRXN1, SIRPB1, CXCL6, EOMES, TREM1, GABBR2, WNT10B, NCR1, IL32, TNFAIP6, SLA, TMEM59L, MAP4K1, FLT3, SLC27A6, SIGLEC14, SH2D1A, HLA-DQA2, TESPA1, CD300E, DCAF12L1, LTA, IL18RAP, WAS, TLR10, SIGLEC8, S1PR4, IKZF1, HOXC13, COL4A5, BIRC3, MYO7A, CD69, LILRB1, DCX, CCL24, ITGB7, ZBED2, GGTA1, CLEC4D, CCN5, CXCL13, LCP1, CST7, MEDAG, RNASE2, MAPK4, ARHGAP30, TYROBP, PLD5, NLRP6, CLNK, CLEC12B, IL6, CTNNA3, TIMD4, VNN1, SCAND3, SIRPG, WNT10A, SMOC1, CRYBB1, FYB1, KYNU, FOLR2, HLA-DQA1, SLAMF7, NEXMIF, LSP1, RARRES1, NNAT, CTSC, FSTL4, PALM3, TREML2, TAGAP, C3AR1, NCF4, TNFSF14, CORO1A, S100A4, LONRF2, GPR31, RAC2, LTB, CA3, EVI2B, KLHDC7B, SIRPB2, CETP, DLK1, ARL11, AIM2, MS4A6A, FPR2, CD79A, CD84, CYBB, DES, CD53, TFEC, LAIR1, CD2, GSDMA, LIPC, IL1RN, MYO1F, GNGT2, CCR5, TLR7, FASLG, LMO1, KCNH2, BTLA, SERTM2, SASH3, TIGIT, CFP, DPEP2, INPP5D, CD247, STXBP5L, CACNA1G, FAXC, HAVCR2, NCR3, MS4A14, B4GALNT4, OSM, NRK, KBTBD12, UBASH3A, RNASE6, TNFSF13B, KCNA4, CD5, PIK3R5, NPL, APBB1IP, ADCY5, CHRM2, SLC38A3, CD74, LUM, SPN, BATF2, C1QB, CSF1R, PLA2G2A, CD80, LY86, CSF2RA, FCER2, FGD3, RASGRP1, ITGAL, HLA-DPA1, CD6, LILRB5, FERMT3, KCNJ10, RBFOX3, MS4A4A, GZMM, SELL, TIFAB, C1QL4, ALOX5AP, MAPK10, RASSF4, GBP5, TNFRSF13B, CXCR6, FCAR, SIGLEC5, ASGR2, PIANP, SLC7A3, TNFRSF17, ITGA8, ELAVL3, EMILIN3, MORN5, PARVG, NCKAP1L, SKAP1, FCRL2, LEFTY2, PPFIA4, CCR2, FBN3, SCARA5, CRTAM, TNIP3, CLEC4E, MMP19, ITGAM, MARCO, EPPK1, IFNG, DPYSL5, CD300C, ETV7, CSF1, LGALS9, RPS6KA6, IL10RA, CD33, GRIK5, PKD2L1, PWWP3B, FDCSP, CARMIL2, GRAP2, MYH11, XCL1, TYMP, RGS18, IL1B, GPR84, PTPN7, ITGB2, CCL17, SERPINA1, FBXL22, ASTN1, ZBTB8B, CD48, SERTAD4, PI15, CEACAM21, CACNG4, C3, RBM24, HAND2, ARRDC5, ADGRG5, ADA2, AQP9, LRRTM3, CD70, CD96, FCGR2A, DPP6, NKD1, MYOC, CARD16, CCL18, APOE, SPATC1, TASL, SIGLEC1, HAMP, PTAFR, ARHGAP9, CD68, CCL13, PLTP, CEBPE, CTSW, ZNF831, DACT3, VAMP8, HCK, IGL, NELL1, GZMA, CCR1, SPNS3, GPSM3, S100B, C5AR2, CD72, CASP5, MZB1, SYK, NCF2, C16orf54, CD40LG, LILRA1, CD3E, PRIMA1, FCRLA, HTRA3, CYTIP, PIK3C2G, HLA-DRB5, SIGLEC11, CABP4, TMIGD2, SCML4, CLEC7A, HLA-DOB, PTPRC, ASCL2, MS4A7, BATF, WIF1, SLAMF6, CFD, PTCHD1, JAML, LAPTM5, GPR65, OSCAR, TMEM150B, HLA-DQB2, CD38, C4BPB, CCR4, RENBP, SBSPON, SIGLEC9, THEMIS, SLCO2B1, TBXAS1, INSL3, SLC8A2, FGFR2, CD8A, DCAF12L2, FCGR3A, MILR1, CD27, TRAT1, ITGAD, TMPRSS13, IRS4, FCRL5, RASAL3, EEF1A2, MNDA, ST14, SLAMF8, CLEC10A, CYTH4, VAV1, FAT3, C1orf162, LRRN1, TNFRSF1B, HLA-DPB1, KLRC1, TNFSF8, OSTN, MYOCD, ADRA1A, P2RY10, CD86, CCL4, GPR132, GZMB, KLRB1, CCL26, BLK, LAIR2, SPEG, NEUROG3, STK33, SPI1, FBP1, ZBP1, ARHGAP15, TMEM179, GPR171, XCL2, SSTR1, SPOCK3, IL12B, DEFB1, LMO3, LAT2, DENND1C, WNT2, DAPP1, CTLA4, LYVE1, CLEC4G, CXCL11, CDH3, YBX2, CALHM6, AIF1, FAM177B, GAL3ST3, ALOX5, SIT1, CD163, CATSPER1, IGSF6, ABCA6, GPR18, SUCNR1, RHOH, CD177, MSR1, NCF1, NCOR2, HCLS1, TRPM2, FCGBP, MS4A4E, PLPP4, P2RY6, SOWAHD, LILRB3, CSF3R, CPVL, HLA-DRA, PRKAA2, MYO1G, KCNN4, FCGR1A, SP140, TCEAL5, COL2A1, CNTFR, PTGES, CD300A, TCEAL2, KLRD1, CASS4, LY9, TNFRSF18, CSF2RB, WFDC2, AOAH, ADAMDEC1, PRF1, IL2RB, PTX3, CCL2, DCHS2, XK, IL2RA, WFIKKN2, CRABP1, ADAP2, PLA2G2D, CCL5, GPR34, CXCL9, PIK3AP1, MS4A1, RETN, SAMSN1, ZNF683, IL18, HLA-DOA, LCK, ANPEP, LILRB4, PROM1, GNA15, POU2AF1, TBC1D10C, CD52, ERMN, IL12RB1, HLA-DRB1, P2RY13, RBM47, FCN1, PRPH, ROS1, CALCR, CD7, TMEM236, MYEOV, APOBR, SERPINB2, LPAR5, KIR2DL4, OR2I1, FCER1G, HSH2D, SCIMP, PCP4, KCNJ4, IGFBPL1, JCHAIN, RIPPLY3, SLA2, F13A1, CCL8, CXCR3, LRG1, CD3D, UBD, CR1L, BTK, HCST, CD300LB, CD3G, PPP2R2C, CSTA, IL7R, APOBEC3H, CXorf65, ZNF711, XCR1, FPR3, CCL22, HS6ST3, CSDC2, SERTM1, SLC2A5, CCL19, NUGGC, CARD11, FCGR2B, CD14, CD8B, GMFG, TNFRSF9, GPR174, HK3, GPR82, PNCK, CAPN6, SELPLG, NCAM1, CCL20, CNN1, EBI3, CYBA, IL4I1, C1QC, DOCK2, DHRS9, HLA-DMA, HAS1, LILRA5, CD5L, BCL2A1, KLHL6, RGS1, P2RY12, CXCL1, TRAF3IP3, CD244, EVI2A, CCRL2, FCRL1, ESYT3, CHD5, VNN2, METTL24, CAP2, CCR7, TNFRSF8, C2, CD19, TLR8, LAX1, PSTPIP1, HLA-DMB, KIF1A, NKG7, WDFY4, FCRL3, COXFA4L3, THEMIS2, C6orf132, LYZ, IDO1, HOXC12, SLAMF1, PI3, CD4, STAT4, SIGLEC7, KMO, TLR2, CLEC12A, ENTHD1, CTSS, CD163L1, SORCS3, IFI30, FMNL1, PILRA, RASGRP4, F5, LILRA2, S100A8, FCRL6, ADAM28, CD209, TMT1B, FUT7, MEFV, LILRB2, APOC1, DCN, C1QA
